Gene lists read by software from the paper's tables and supplementary files (Rummagene). Names were converted to human gene symbols, whatever the organism studied; row order is not kept.

Genes (31): APOE, APP, CADM1, CALR, CCL15, CCL23, CLCF1, COL4A1, COMP, CRLF2, CXCL12, DSC3, FN1, GAS6, IGF1, IL1B, IL6, INHBA, JAG1, LAMB2, LTF, MIF, MMP13, MPZ, OSM, PIK3CB, SERPING1, SPP1, TGFB1, TNC, TNF
Column: mmc7.xlsx-Summary_CIA-UR; mmc7.xlsx-Joint-UR; mmc7.xlsx-Muscle-UR; mmc5.xlsx-Muscle-test_ligand
Caption: 5E. Il1b and Tnf were predicted URs of CIA_SP1.6 in both joint and muscle (**Data S6**)  Data S6. UR prediction information for the different main and subprograms and anti-TNF treatment effects on the different main and subprograms, related to STAR Methods

Genes (294): ACKR1, ACKR2, ADORA2A, ADORA2B, ADORA3, ADRA1A, ADRA1B, ADRA1D, AGER, AGT, AHR, AMFR, ANGPT2, AR, AREG, ARTN, BDNF, BMP10, BMP2, BMP4, BMP6, BMP7, C3AR1, C5, C5AR1, CASR, CAV1, CCKBR, CCL11, CCL19, CCL2, CCL21, CCL3, CCL5, CCN2, CCN5, CCR1, CCR2, CCR5, CCRL2, CD14, CD163, CD27, CD28, CD4, CD40, CD40LG, CD46, CD47, CD5, CD69, CD70, CD74, CHRNA3, CLEC11A, CMKLR1, CNR1, CSF1, CSF2, CSF3, CSF3R, CTLA4, CX3CL1, CXCL1, CXCL12, CXCL16, CXCL2, CXCL3, CXCL8, CXCR2, CXCR4, DKK1, EBI3, EDN1, EDNRA, EDNRB, EGF, ENG, EREG, ESR1, ESR2, ESRRG, F2R, F2RL1, F3, FAM3B, FAS, FCAR, FCER1G, FCGR2A, FCGR2B, FFAR4, FGF1, FGF19, FGF2, FGF21, FGF4, FGF7, FLT3LG, FPR2, FSHR, FZD8, FZD9, GABBR2, GDF15, GDF2, GHRHR, GMFG, GPER1, GPR132, GPRC6A, GRN, HBEGF, HCAR2, HFE, HGF, HLA-B, HTR7, ICAM1, IFITM1, IFNA14, IFNA2, IFNA4, IFNAR1, IFNAR2, IFNG, IFNGR1, IFNL1, IGF1, IGF1R, IGF2, IGF2R, IL10, IL11, IL11RA, IL12B, IL13, IL13RA2, IL15, IL15RA, IL17A, IL17F, IL18, IL18R1, IL18RAP, IL19, IL1A, IL1B, IL1R2, IL1RAP, IL1RN, IL2, IL21, IL22, IL23A, IL25, IL26, IL3, IL32, IL33, IL33R, IL36A, IL36G, IL37, IL4, IL5, IL6, IL6R, IL7, IL7R, INHA, INHBA, ITGA2, ITGA4, ITGA5, ITGA6, ITGAL, ITGAM, ITGAV, ITGAX, ITGB1, ITGB2, ITGB3, ITGB4, JAG1, JAG2, JMJD6, KIT, KITLG, KLRD1, LAIR1, LEP, LEPR, LGR4, LGR5, LIF, LILRB1, LPAR1, LTB4R2, LTBP4, LY96, MDK, MIF, MSR1, MST1, NAMPT, NCR2, NCR3, NGF, NR1H4, NR1I2, NR2F2, NR3C1, NR3C2, NR4A1, NR4A2, NR5A2, NR6A1, NRG1, NRG2, NRG4, OSM, OSMR, PDGFA, PF4, PGF, PGR, PLA2R1, PLAUR, PPARA, PPARD, PPARG, PRL, PRLR, PTAFR, PTGDR, PTGER1, PTGER2, PTGER4, RARA, RARB, RARG, RARRES2, RHO, RORC, RXRA, RXRB, S1PR1, S1PR3, SELL, SELP, SEMA7A, SPP1, SSTR2, TBXA2R, TENM1, TGFA, TGFB1, TGFB2, TGFB3, THBD, THPO, THRA, THRB, TIMP1, TLR1, TLR2, TLR3, TLR4, TLR7, TLR8, TLR9, TNF, TNFRSF10A, TNFRSF10B, TNFRSF12A, TNFRSF18, TNFRSF25, TNFRSF8, TNFRSF9, TNFSF10, TNFSF11, TNFSF12, TNFSF13B, TNFSF14, TNFSF15, TREM1, ULBP1, VCAM1, VEGFA, VEGFB, WNT1, WNT3A, WNT5A
Column: mmc7.xlsx-Summary_IMIDs-UR

Genes (387): ACKR1, ACKR2, ACKR3, ADIPOR2, ADORA2A, ADORA2B, ADORA3, ADRA1A, ADRA1B, ADRA1D, ADRB3, AGER, AGT, AGTR1, AHR, AMH, ANGPT1, ANGPT2, AR, AREG, BDNF, BMP10, BMP2, BMP4, BMP6, BMP7, C3AR1, C5, C5AR1, CASR, CAV1, CCL11, CCL2, CCL21, CCL22, CCL3, CCL5, CCN2, CCN3, CCN5, CCN6, CCR2, CCR5, CCRL2, CD14, CD163, CD2, CD200R1, CD27, CD28, CD300C, CD36, CD3E, CD40, CD40LG, CD5, CD69, CD70, CD74, CHRM3, CHRNA3, CHRNA7, CLEC11A, CLEC2D, CMKLR1, CNR1, CNTF, CRH, CRHR1, CRHR2, CRIPTO, CSF1, CSF2, CSF2RA, CSF2RB, CSF3, CSF3R, CSHL1, CTF1, CTLA4, CX3CL1, CXCL1, CXCL12, CXCL16, CXCL17, CXCL2, CXCL3, CXCL8, CXCR1, CXCR4, DKK1, DRD5, EBI3, EDN1, EDNRA, EDNRB, EGF, ENG, EPO, EPOR, EREG, ESR1, ESR2, ESRRG, F2R, F2RL1, F2RL3, F3, FAS, FASLG, FCAR, FCER1G, FCER2, FCGR1A, FCGR2A, FCGR2B, FFAR3, FGF1, FGF19, FGF2, FGF21, FGF4, FGF7, FGF8, FGF9, FLT4, FPR2, FSHR, FZD7, FZD8, FZD9, GDF2, GH1, GHR, GHRHR, GHRL, GIPR, GLP1R, GMFG, GPBAR1, GPER1, GPR32, GRM5, GRN, GRP, HBEGF, HCAR1, HCAR2, HGF, HLA-B, HTR7, ICAM1, IFITM1, IFNA10, IFNA14, IFNA16, IFNA17, IFNA2, IFNA21, IFNA4, IFNA5, IFNA6, IFNA7, IFNA8, IFNAR1, IFNAR2, IFNB1, IFNE, IFNG, IFNGR1, IFNK, IFNL1, IFNL3, IFNL4, IFNLR1, IGF1, IGF1R, IGF2, IL10, IL10RA, IL11, IL11RA, IL12A, IL12B, IL13, IL13RA2, IL15, IL17A, IL17C, IL17F, IL17RA, IL18, IL18RAP, IL19, IL1A, IL1B, IL1R2, IL1RAP, IL1RAPL1, IL1RN, IL2, IL21, IL22, IL23A, IL24, IL25, IL26, IL27, IL27RA, IL2RA, IL2RG, IL3, IL31RA, IL32, IL33, IL36A, IL36B, IL36G, IL36R, IL37, IL4, IL5, IL6, IL6R, IL7, IL7R, IL9, INHA, INHBA, ITGA2, ITGA4, ITGA5, ITGA6, ITGAL, ITGAM, ITGAV, ITGAX, ITGB1, ITGB2, ITGB3, ITGB4, JAG1, JAG2, JMJD6, KIT, KITLG, LAIR1, LEP, LEPR, LGR4, LIF, LILRB1, LPAR1, LPAR2, LRP6, LTA, LTB4R, LTB4R2, LTBP4, LTBR, LY96, MARCO, MC4R, MDK, MIF, MSR1, MST1, NAMPT, NCR1, NCR2, NCR3, NGF, NGFR, NODAL, NR0B2, NR1D2, NR1H2, NR1H3, NR1H4, NR1I2, NR1I3, NR2C2, NR3C1, NR3C2, NR4A1, NR4A2, NR5A2, NR6A1, NRG1, NRG2, OLR1, OPRM1, OR51E1, OSM, OSMR, P2RY2, PDGFB, PDGFC, PF4, PGF, PGR, PLA2R1, PLAUR, PPARA, PPARD, PPARG, PRL, PRLR, PTAFR, PTGER1, PTGER2, PTGER4, RARA, RARB, RARRES2, RHO, RORA, RORC, RXRA, RXRB, S1PR1, S1PR2, S1PR3, S1PR4, SCARB2, SCGB1A1, SELL, SELP, SEMA7A, SFRP1, SFRP4, SFRP5, SIGIRR, SMO, SPP1, SSTR2, TACR1, TAS2R14, TENM1, TGFA, TGFB1, TGFB2, TGFB3, THBD, THPO, THRB, TIMP1, TLR1, TLR2, TLR3, TLR4, TLR5, TLR6, TLR7, TLR8, TLR9, TNF, TNFRSF10A, TNFRSF10B, TNFRSF12A, TNFRSF13C, TNFRSF18, TNFRSF1A, TNFRSF25, TNFRSF8, TNFSF10, TNFSF11, TNFSF12, TNFSF13B, TNFSF14, TREM1, TREM2, TSLP, TSPO, TYROBP, ULBP1, UNC5B, VAV3, VEGFA, VEGFB, VEGFC, VEGFD, VIPR1, WNT1, WNT3A, WNT5A, WNT7A
Column: mmc7.xlsx-URs_IMIDs_SP1_6-UR; mmc7.xlsx-URs_ranking_in_UC_active-UR; mmc7.xlsx-URs_ranking_in_CD_active-UR; mmc7.xlsx-URs_ranking_in_SS_active-UR

Genes (127): ADAM15, ADAM17, ADAM9, ADM, AGRN, AIMP1, ALCAM, ANXA1, APOE, APP, AREG, ARF1, C3, CADM1, CALR, CAMP, CCL15, CCL2, CCL23, CCL3, CCL4, CCL5, CCL7, CCL8, CD2, CD28, CD34, CD86, CDH5, CLCF1, CLEC11A, CLSTN1, CMTM6, COL18A1, COL1A1, COL4A1, COMP, COPA, CRLF2, CSF1, CTSG, CXCL10, CXCL12, CXCL14, CXCL16, DSC3, EFNB2, F11R, FBN1, FBRS, FLRT3, FN1, GAL, GAS6, GMFB, GPI, GRN, GSTP1, HAS2, HBEGF, HDGF, HEBP1, HSPG2, ICAM1, ICAM2, ICOSLG, IGF1, IL1B, IL1RN, IL6, INHBA, ITGA4, ITGAL, ITGB1, ITGB2, JAG1, KITLG, LAMB1, LAMB2, LRPAP1, LTB, LTF, MDK, MIF, MMP13, MMP9, MPZ, NAMPT, NCAM1, NENF, NID1, NUCB2, OSM, PDGFA, PECAM1, PGLYRP1, PIK3CB, PLAT, PLAU, PROK2, PROS1, PSAP, PSEN1, PTDSS1, PTGS2, PTN, PTPRF, PVR, RTN4, SELL, SEMA3C, SEMA4D, SERPINE1, SERPINE2, SERPING1, SPP1, TGFB1, THBS1, THBS2, THBS4, TIMP1, TNC, TNF, VCAM1, VEGFA, XCL1, XCL2
Column: mmc7.xlsx-Location_of_UR-Symbol

Genes (6): CLCF1, DSC3, IL1B, LTF, MPZ, TNF
Column: mmc5.xlsx-Joint-test_ligand; mmc5.xlsx-Intra-tissue_targets-UR
Caption: bioinformatically inferred by linking the DEGs in each cell type with their predicted UR12 (**Data S4**)  Data S4. Lists of inter- and intra-organ interactions (with a positive Pearson correlation score [PCC]) and the predicted target genes, based on NicheNet analyses, related to Figures 3 and 4

Genes (57): ADAM9, APP, AREG, CADM1, CCL15, CCL23, CCL3, CCL5, CLCF1, COL18A1, COL1A1, COL4A1, COMP, COPA, CSF1, CTSG, CXCL12, CXCL16, DSC3, EFNB2, F11R, FBRS, FN1, GAL, GAS6, GPI, IGF1, IL1B, IL6, INHBA, ITGB1, JAG1, KITLG, LAMB2, LTF, MMP13, MMP9, MPZ, NCAM1, NENF, NUCB2, OSM, PECAM1, PIK3CB, PLAT, PROK2, PTGS2, PTN, SEMA4D, SERPINE2, SPP1, TIMP1, TNF, VCAM1, VEGFA, XCL1, XCL2
Column: mmc5.xlsx-Spleen-test_ligand

Genes (48): APOE, AREG, C3, CCL15, CCL23, CCL3, CCL5, CLCF1, CMTM6, COL18A1, COL1A1, COL4A1, COMP, CSF1, CXCL12, CXCL16, FBRS, FN1, GAL, GAS6, GPI, IGF1, IL1B, IL6, INHBA, JAG1, KITLG, LAMB2, LTB, LTF, MIF, MMP13, MMP9, NENF, OSM, PLAT, PROK2, PTN, SERPINE2, SERPING1, SPP1, TGFB1, TIMP1, TNC, TNF, VEGFA, XCL1, XCL2
Column: mmc5.xlsx-inter-organ_all-test_ligand

Paper: PMC10040389
